Paper: PMC2234236
Gene lists read by software from the paper's tables and supplementary files (Rummagene). Names were converted to human gene symbols, whatever the organism studied; row order is not kept.

Column: jcb1800645.nxml--Gene_name
Caption: Localization of tagged human proteins, both with a C-terminal KDEL-like motif and with this motif deleted by the addition of a stop codonERp18FKBP7FKBP14C5orf21MSRB3NeudesinFLJ23636FOXRED2Hag-2Prenylcysteine oxidaseCLP46ERp27PATETNRC5pFGEERp57hAG-3Glutathione peroxidase 7Calreticulin-3ARMETFKBP2
Genes (19): AGR2, AGR3, ARB2A, CNPY3, ERP27, FKBP14, FKBP2, FKBP7, FOXRED2, GPX7, MANF, MSRB3, NENF, PATE1, PCYOX1, PDIA3, POGLUT1, SUMF2, TXNDC12

Column: jcb1800645.nxml--Protein_name
Genes (13): AGR3, ARB2A, CNPY3, FKBP14, FKBP2, FKBP7, FOXRED2, MANF, MSRB3, PATE1, PDIA3, POGLUT1, SUMF2
